Paper: PMC7710571
Source: Rummagene, which extracts columns of genes from supplementary tables. Genes are given as human symbols even where the study used another organism, and not in the table's order.

Column: nihms-1634790.nxml--Closest_gene_s
Caption: Table 15. The 17 SNPs fine-mapped for at least 4 traits are reported in **Table 2**  Pleiotropic fine-mapped SNPs for UK Biobank traits.We report SNPs fine-mapped (PIP>0.95) for ≥4 genetically uncorrelated traits (|rg|<0.2). For each SNP we report its name (SNP), position (hg19), MAF in the UK Biobank, closest gene(s) (using data from the GWAS catalog64), top annotation (Methods) and fine-mapped traits (and the number of fine-mapped traits). SNPs are ordered first by the number of fine-mapped traits and then by genomic position. HDL: HDL cholesterol; MC: monocyte count; MPV: mean platelet volume; HLSRC: high light scatter reticulocyte count; Cholesterol: total cholesterol; RBCDW: red blood cell distribution width; FEV1/FVC: ratio of forced expiratory volume to forced vital capacity; MCH: mean corpuscular hemoglobin; SBP: systolic blood pressure; DBP: diastolic blood pressure; FVC: forced vital capacity; Cardiovascular: cardiovascular-related disease; RBC: red blood cell count; LC: lymphocyte count; HbA1c: Hemoglobin A1c; WHR: waist-hip ratio (adjusted for BMI). Results for all 223 pleiotropic fine-mapped SNPs are reported in Supplementary Table 15SLC39A8ADH1BCCND2,CCND2-AS1GSTM1TRIM58GCKRCRELD1,IL17RCZC3HC1NOS3GFI1BZPR1NFE2PRIM1SOS2PIEZO1,CTU2TNFRSF13BABCA6
Genes (14): GCKR SLC39A8 TRIM58 NOS3 GSTM1 TNFRSF13B NFE2 ZC3HC1 ZPR1 ADH1B PRIM1 ABCA6 SOS2 GFI1B

Column: NIHMS1634790-supplement-2.xls-S0-Table
Caption: coding, conserved, regulatory and LD-related annotations from the baseline-LF 2.2.UKB model25 (187 annotations; Methods, **Supplementary Table 1**)
Genes (19): RPS5 RPS21 RPS13 RPS25 RPS29 RPS15 RPS27 RPS19 RPS28 RPS24 HTR1E PSMD1 FAU RPS18 RPS20 RPS17 RPS16 RPS26 RPS23

Column: NIHMS1634790-supplement-2.xls-S15-Closest_genes
Caption: coding, conserved, regulatory and LD-related annotations from the baseline-LF 2.2.UKB model25 (187 annotations; Methods, **Supplementary Table 1**)
Genes (145): ANGPTL4 NDOR1 HGFAC NINJ2 TERT HDAC7 HK1 DENND2D GCKR RAD51B JAK2 TNPO1 PCSK5 ADH1B LPL GATA5 EDEM3 KLF16 TESK2 SPTA1 FLT3 NFATC4 ABCA6 TBX6 TRIM5 SEPTIN9 ANK1 PCSK9 GSTM1 GFI1B ARHGEF3 ENPP2 LIPG GCSAML NHERF2 TRIM58 TNFRSF13B CUX1 ATP11A JUP ANAPC4 MYH9 PML PLEK PRKCE SAP130 ARRDC2 SHARPIN ADAMTS10 PTPN22 NPLOC4 SMIM1 GNAS PKLR CCND3 TNS1 DSP GSE1 S1PR4 SOS2 SLC39A8 PKD2L1 APOC3 ZPR1 SLC12A7 UQCRC1 CD33 PIEZO1 TP53 ADRB2 BBC3 NOS3 CDK6 TF MEAK7 PHC3 TMPRSS6 GREM2 RNPEPL1 DHX38 TSPAN32 FAM193B MTARC1 TMC6 PATJ CDKN1B LMO1 ZNF800 TMEM131L PRDM16 ARHGAP25 EPO L3MBTL3 HNF4A FBN2 CYFIP1 CYP1B1 CCBE1 PRR5L CDKN2D ZHX3 DDX5 RAPGEF3 GDF5 GMPR APOE SIPA1 FOXK2 S1PR3 FLG RREB1 SNX8 MN1 IL2RA PAM CPT1A CCDC69 AMPD3 SLC25A37 TYK2 TMC8 SMOC1 ARHGAP45 SMAD3 MMP14 PTPRH CD300LG PFKM SH2B3 DDX39A CPS1 FES TNFRSF8 CYTL1 BCL2 IL11 EHD3 SMOX LTBP4 NECTIN2 SPHK2 ATP1B2 ACAN CAMK4 IQGAP2
